Paper: PMC10667251
Gene lists read by software from the paper's tables and supplementary files (Rummagene). Names were converted to human gene symbols, whatever the organism studied; row order is not kept.

Column: 41467_2023_42862_MOESM7_ESM.xlsx-Supplementary_Data_3-GeneSymbol
Caption: were used to visualize the variability within the samples to detect possible outliers (Fig. **4**)  Supplementary Data 4
Genes (1640): DLG3 NFKBIB RNASET2 TSEN34 WDR82 IFT27 EMC8 KYAT1 RBM3 MGST1 PABIR1 KRAS HMCES PTK7 IDH1 PRKAG1 LDHA RAB27A ZC3H6 MIMS2 TMED5 PRPSAP1 BAP1 PGLS SRP72 CAMKV SCD5 EPN2 HACL1 ATL1 NEK3 AKAP9 BAZ1A USP11 HLA-C EFHD2 TRPT1 NR2C2 HBS1L RXRB TRIM28 ARFGAP3 GLIPR2 R3HDM1 C8orf33 RELA CBL FGFR1 FTH1 ANKZF1 GUK1 DDOST PARD6B VPS28 PLCG1 IPO8 EFHD1 RPL37 MLLT1 DHX9 ING4 COL26A1 ISYNA1 ARK2N MIER2 HLA-B TANC2 LITAF RNF31 DNAJC11 TBCC LDLR GMPPB HNRNPM PLP1 ZNF48 SYNPO FAM32A LRCH1 ZNF148 ARAP1 SDAD1 WNK2 DOCK5 PHACTR4 OGFOD3 PTPRF WDR19 CHLSN SLC1A4 SNX12 ERGIC1 DCAF5 NOP10 SDCBP ZKSCAN1 COX11 APBB1 LIN7C NOL9 NUDT12 DUS3L NCDN REL GSTP1 SUMF2 DBR1 PTMS CCT6A SIPA1L3 KLF12 KIF20A PPP1R14C COL18A1 PCBP4 CMAS HSD17B10 ERCC3 PDZD8 DDX42 LEMD3 MOB3B EVL TFF3 PLPP3 SLC35E1 EP300 NONO NDST1 MID1 GRIPAP1 SH2B1 ZC3HC1 GATM ABCD3 PURA RCBTB2 ATP9A COL2A1 SKIL COQ9 AP3M2 ZNF205 UBR5 WDR81 DIS3 RIPK1 ZBTB1 NLN HLA-A TRAF2 FLNB SESN3 STOM TRIP12 PJA2 ERP29 PTEN NHSL2 GATAD2A CBX5 CCDC85C FBXO5 ABHD10 SCPEP1 ABCA3 STK10 CTR9 HSPA12A RPF2 PIP4K2C ARFGAP1 FZD3 KIF21A DDX56 RAB30 NASP GYG2 GLTP PTPMT1 CEP95 PJA1 MIF4GD DAB2 SLC27A1 BOD1 SH3BP4 RAB34 YWHAB RTL8C DYNLL2 YIF1A TXNRD1 SOX2 ITPA GPC3 NOTCH2 NCS1 LRRFIP1 COPB2 ALDH16A1 LANCL1 PLXDC2 BRCC3 PDPR RAB3C PLXNA1 CAPG DNMT3A KLHL4 ZFTRAF1 TXNRD2 JUND CDH11 TWF2 VPS33A TSC22D1 EIF2B3 TIMM21 DIAPH1 EMD MYO6 FPGT SIGMAR1 KIAA1671 GABARAPL2 MEPCE PSMB5 SPAG7 ABCF3 BCAR3 PUDP SPART BRIX1 GREB1L PRPF38A PLCH1 GNG2 GALM PRAF2 INTS6 UBE2N FBL BCKDHB TUBB6 RBM7 TUBB2B ERC1 TBCB RNF126 PUS1 AMOT WDR11 PRRC1 MTHFD2 RPL7L1 EIF4A3 CHMP6 RAB9B METTL9 NPM3 HACL2 MTR DCHS1 TSTD1 CENPH SLC4A7 MESD SMARCC2 SEC31A SUGT1 CYCS PLCB2 GSE1 MAPK8IP3 CHMP2A PHYHD1 SPTBN1 CYFIP2 MBNL2 CHCHD7 ANPEP COG1 RAB3B ABHD14B SPC24 OAT FOXJ3 MYO5C DVL3 CTTNBP2NL HOMER3 RCN2 MSTO1 CYP1B1 ZCCHC3 FOXC1 THY1 CLTB ZNF385A AGTPBP1 SHQ1 SRFBP1 MACROH2A2 BOLA2 ID4 GOLIM4 MT-CO3 BACC1 RRAS DNAJC21 PDGFRB PLOD3 IDH3G PSMG3 PDPN RAB33A URI1 HOXB6 PHIP CRYL1 SLC35A4 TSPAN18 RAB23 COX17 ZNF207 TNS1 NIPSNAP1 FASN CDK17 DTX3L APIP STRAP MPDZ PBK BORCS5 BIRC2 RNF185 THEM4 GALNS ERF CDK16 GREB1 AP3B1 POLR1F TRIM2 POLR2K THOC3 MARK3 DYNC2H1 EPC2 TFDP1 MDP1 ARHGAP42 EIF5B AP3S1 SLC7A1 PACSIN3 KLHL14 ACOT1 SIPA1 MT-ATP8 SNRPB FHL3 ZHX2 PRRC2B CSPG4 ZFP36L1 IFT25 KLHL22 VASP PRPF19 TUBB2A SYNJ2 GIGYF1 UCKL1 DTX2 PLS1 PEG10 CLASP1 ZNF423 HNRNPA1 STX7 ASMTL PRC1 RP2 ARHGAP5 SNF8 RABEPK PRMT9 LDAH DYNC2LI1 MRPL12 PARG ANK3 NDUFA11 SYAP1 TMEM263 ACADSB DAD1 LRRC8C TFAP4 PPP3CC CKAP5 SLAIN1 STK26 GOT2 DPPA4 GM2A PPP1R3D SYF2 FASTKD2 LOXL3 NOP53 AP2M1 LSM1 ZZEF1 HADHB STK3 HHIP IVD CDC7 MYBBP1A PRKAR1B IRF2BPL INTS11 OSBPL8 P3H1 BUB3 FAM177A1 SEC22B GK FERMT2 PFN1 NME6 PDIA6 ZBTB21 RPS18 TMEM119 RDH11 PRNP SUB1 MOV10 PAWR PGM5 EPM2AIP1 LIN28A CARS1 NR6A1 AP2S1 BPNT1 CHCHD1 FXR1 SWAP70 MAP1B PRTG PAG1 ESCO2 ARL5B ARL1 CCNH IGF2BP3 VPS16 FANCI SKP2 CCDC167 IFITM3 COL1A1 CYBC1 NUB1 BCAR1 HTATSF1 ACTN2 FMR1 COX8A NUDT14 RBFOX2 SRSF9 NMNAT1 METTL1 APOOL PPWD1 BLOC1S2 BID RIOX2 TIAM1 LMTK2 GMPPA JMJD1C ARHGEF6 TDRKH CEP112 QPCTL EIF3K TRUB1 BAX HINT2 TCF4 TAB1 NCALD NUP210 SPARCL1 LRCH2 EBF2 PDCL PKP2 STOML2 LETM1 ARHGAP17 PLOD2 RPL9 KIAA1191 RSBN1L DNAJB2 ECI2 FMNL2 WDTC1 SUPT4H1 NGLY1 POGLUT2 PKP4 SCAMP3 PPP1R21 NENF NUP37 RHOT1 DPP3 MIEN1 DTD1 TDP1 SLC29A2 PNMA2 STAM GPRC5C GAN TMEM181 TRPS1 MTPAP SURF2 GSN CLIC1 RPL37A PREPL ABCC4 IGF1R POLR2M NSDHL HIP1R CNOT12 HDLBP NCOA1 POFUT4 GARRE1 DNASE2 UMPS CDV3 ENDOD1 ACTB SMU1 ZNF687 NAA30 KATNA1 ZNF462 CEP55 CHID1 FREM1 TOE1 NQO1 RAB10 NAT9 PTPRZ1 ZNF516 NADK2 COXFA4 ZNF512 PDAP1 SPTAN1 RBKS KDM3B TUBB1 NUDT1 TPD52 SUGCT CDK6 VWA8 PSMD10 NIBAN2 ITGB5 ATL3 LIN7A LSM5 WDR75 MECR ATXN1L MSI1 SERPIND1 PTPRD PPP2R1A SH3KBP1 AMPD2 TXNL1 SRSF6 FANCD2 PLCD1 NKIRAS2 IDH3B ZNF362 VAMP3 TPST1 CSNK2B FTO PEX14 SPATS2L KIF5C NUP58 LAP3 CKB RCN1 NCLN MAGED4 NUP160 BRF1 RB1CC1 TRIP13 ASAP1 ACSL1 UAP1 SLC3A2 CPNE2 DPH1 CD200 IFT88 DDX47 SEH1L MRPS2 SHROOM2 RBBP7 CUEDC2 RPS3 ISCU TMX2 SPC25 NOL12 UBA1 PPIC NCK1 S100A6 STAU2 LRP8 ABR FAM114A1 ZNF451 LGALSL SESN2 CAST TMEM33 MAP4 RAP2B LARP4B ALDH6A1 TXN2 SRRM1 CROT PTK2 SCYL1 TMEM123 ALDH1A2 ZNRD2 CORO1C BAG2 ISCA1 TUBB3 SRPK2 HSPA12B STAT2 FBN1 RDH14 CFL1 YY1 ADSS2 BCR KATNB1 DSG2 IDH2 BCL2L1 ALDOA EFL1 COMT RTCA HADHA SOX9 SRPK1 ZNF219 CHMP4B ATP6V0C HUS1 TSC22D3 PKD2 OBI1 PHB2 GFM2 NDUFAF2 GAP43 ADISSP STRBP SLC7A5 ETFRF1 GAB2 FZD7 UBE2G1 GPAT4 NPC2 POU3F2 DDX39B BRMS1L SYNE1 EIF2B5 GLS BCS1L SCML2 OGDHL INTS9 ARIH1 NT5C3A PSMF1 VPS26B MASTL BAIAP2 SRC PPP1R12C CAPZA1 CSNK1E PODXL EPB41L3 RILPL1 TRMT13 NUP107 TFB2M ADI1 ZFYVE27 FAM221A DOCK1 ROBO1 SOX3 GFPT1 DPH6 FDXR WDR91 SNIP1 MCEMP1 NOP16 RALGAPA2 F11R TRIM21 AK3 BPHL EXOSC4 AFTPH SUCLG2 C1orf122 DUSP11 PRPS1 SCAMP1 SKI EIF2AK4 NME2 GUF1 PDCD11 DOCK11 SH3D19 AFF4 BDH1 SEC24D PWP1 TAOK3 CLDN11 UQCR10 ACO2 TMX1 FHOD1 SV2A KIF1B RIOX1 DNPEP ZNF69 MAN1A1 ARAP3 DSE ZYG11B ELP2 GCSH CARHSP1 NUDT19 AUTS2 NKAPD1 UTP20 CA2 CRABP1 ERO1A NOC4L DPYSL3 RFLNA CCDC22 MAP7D1 CHMP1B NAP1L4 PRDX4 NHLRC3 PAK2 RBM5 PPP6R3 MYG1 TMEM68 PCYT1A ITPR1 GTF2H3 MRTO4 EMC9 RAB21 NAA20 TSC2 SERPINB9 CXXC5 MTMR6 RASSF2 DDX39A XRCC4 ARL3 PACSIN2 FAHD1 TACO1 PPIF TMEM245 NOP58 SLC20A1 ZC3HAV1L PSMD4 MARVELD1 HOXB9 MED18 AK6 WDR45B CDIPT MTREX ADAM9 ZNF800 PEPD PAK1 PECAM1 WDR6 DTYMK UBE2V1 LPCAT1 PDHB FLRT2 CNTFR RABGAP1L ANKMY2 TBCD EIF1AY GPX7 PUS3 YIF1B PAK1IP1 CDC40 TPM2 SEPTIN9 R3HCC1 ADD1 CLASP2 API5 AK4 ZNF384 RAB3D KANK2 CLN5 PCBD2 ANKFY1 RAB8B SEC23A FZD2 ACYP1 EEA1 EMG1 NSUN4 MDK RPN2 PFDN2 GPM6B ARPC2 PTPN9 CCDC88C SLC39A10 ITGA7 RFX1 SELENOS RTN1 FRAS1 DHX37 STK38 RPL27A TACC2 ARCN1 PHC2 TSG101 HNRNPF LRRN1 TM2D3 RPLP0 ZEB2 COL3A1 ASNSD1 RBM14 HABP4 DNAJC12 ELFN1 AHDC1 PPP6R2 UROD STT3A TRIO RBCK1 CADM1 HTRA2 PNPT1 SQLE IMMT DMAC1 RANBP6 SH3BGRL2 VPS39 JAM2 STX18 SH3GLB1 RPS4Y1 SLC37A4 YAE1 ELP6 CASK CELSR2 DAAM1 CLK1 COL1A2 LCMT1 ARF4 SLC25A10 ACSS1 COX20 CDC34 SERPINB6 PIK3CB HDGFL2 PTRH2 NUCB2 FBXO7 FNBP1 AHCYL2 SLC35B2 KDM3A ATXN2L TSN DOHH NCOA5 SUMO1 EPN1 BASP1 RIPOR1 TOX3 ZBTB46 PRRC2C SIRAL1 CRIPT VEZF1 PPM1E SHH INTS3 SELENOK BMI1 STX8 DECR1 FSCN1 HECTD4 FGF13 RNFT1 RNPC3 ARHGAP28 CBX8 NDUFAF1 P4HTM CAD MEIS1 PIR MCL1 NAMPT CELF2 POLR2B GRK5 ADD3 DYNLRB1 TMEM50A CCDC51 TASOR CNN1 PIK3R2 RACGAP1 CD44 WBP2 ARHGAP1 MAPK9 CCT7 OGDH CDK4 RXRA FOXC2 RIDA ENSA UTP4 ANXA6 FAM110B MAN2A1 SCAF1 DDHD2 HDGF TAF1A YWHAQ MKI67 MAP3K20 ENOPH1 TSLIG2 ELOF1 PDGFRA WASF3 FAM219A CD81 TTYH1 LARP1 PEAK1 RPS3A GNE TRIM26 CIP2A MYO5A NUFIP1 SLC12A2 RGPD5 ATG4C GDI2 SLC25A24 S100A4 TTC21B ACSF2 NUP155 ARL6 ACAA2 EBF3 PDE4DIP MAPK12 MEOX2 PPP2R5E NES SECISBP2 C17orf75 PAPOLA EPHA2 PFAS FUNDC2 MYO18A ARSL PIP4P2 EXTL2 NFKB1 LRRC8A TSEN54 LIG4 NR2F1 SH3PXD2B SLC25A13 CTPS2 AGPS KDM5C CEP170 NFS1 GPS1 FAM234B TIA1 EIF4G3 ZNF140 TUT1 TTC19 SLC16A3 NSUN6 ABI2 RPL30 VAV2 SNRPD1 FEZ1 SAMD4B PSMG1 NPLOC4 GALNT2 SAC3D1 ELAC2 DDX19A RPS15A DDX23 RNF2 SPEN LACTB2 NT5E PRKRA DHX16 TXLNG CACUL1 MAPKAPK5 ZNF532 PSTPIP2 ITSN1 OLFML3 APOO ANXA4 CES2 DTNB NAPRT PDE4B TMSB4X GRB10 CHN1 POMGNT1 ABCB1 ARID3B VBP1 SOX10 GART UBE2M FRG1 ZNHIT6 CALU CRLF3 FKBP11 TMED3 PDHA1 ATP5F1C SND1 RABEP1 PBRM1 DOCK10 AMACR BRD7 XAB2 RCOR3 DYNC1LI1 BRK1 PDK3 ENO1 SYT1 ACLY HNRNPU PPM1G MYO1B RASSF8 DENND5A ABHD12 PRDX2 FKBP14 INA SMAP2 CNTNAP1 ODR4 NOSIP ARHGAP10 VRK1 ATP5PB ELP1 ATG3 PPFIBP2 ZNF512B ARID5B GXYLT1 HOXB8 TSPAN9 HNMT FLNA GMDS RAB4B RTTN EVI5 JPT2 LPAR1 ICOSLG STK4 SHKBP1 NDOR1 LRIG1 DNM1 ANAPC2 PPP1R9A MAU2 CUL2 ZNF629 HSD17B7 TRAPPC9 CRABP2 NUDT16L1 CHMP4A PRP4K ETFA MMAB OSBPL3 SLC25A36 SLC25A12 PPFIBP1 PHF2 APBB2 SSR4 METTL13 CASP2 NNT S100A10 FYN OSBPL6 PCCA RIC1 MRPL45 RHEB HSDL1 MPI BLVRB AQR TSR3 COL5A1 TAGLN2 ANKS1B DCAF16 FTL RAB9A CCT4 VLDLR GSTM4 MRC2 KIAA1217 COLEC12 CYSTM1 NBEA ENO2 MANBA TRIM4 GNAO1 EIF2B2 CCNL2 RABGGTA HK2 B3GLCT TM9SF2 IRAK1 PRPS2 FLII NOVA1 TP53BP2 VRK2 MXRA8 NDC80 ATP6V0A2 GLRX2 UBE4A NME3 ALPL RARS1 SUPT5H TCP1 TOMM34 COLGALT2 SPICE1 ACAD8 PEX19 SMAP1 MXRA7 MAD2L1 TRIM24 TLK2 INTS8 PCK2 GGA3 SHMT2 RNF157 TTC1 PDF STX16 TNS3 SLC9A7 TBCA TELO2 GHITM ACOX1 TOX4 PALS1 OXSR1 CMTR1 YOD1 NEDD1 SOX5 SHISA2 OSBP TMEM164 TPM1 TCF3 ECHDC1 MEIS2 EMC2 CACNG6 EMC4 COMMD5 PIK3C2A BLTP3A MAN2A2 PHKB SLC39A6 FOXP1 MED10 COL8A1 DCLK1 TIMMDC1 NISCH SPATA13 SUMF1 CBFB ENG WDR3 WNK1 IGDCC3 MEA1 TM7SF3 PPM1A POLR2J ZNF326 VPS13A GNAS FGFBP3 GIT1 RAD23B URGCP AHSA1 SZRD1 MSN MTG1 CDKN2A HINT3 WDR4 APTX ERCC6L CTTNBP2 COX7A2 SLC2A1 TTPAL KHDRBS3 ACBD7 AGL NT5DC3 LDAF1 DERA PRKAR1A KIF15 DLL3 DDB1 MTHFD1L TIPRL GTPBP6 SFPQ FOXO1 CDC42EP5 PREX1 SOS1 ATP1A2 STAG1 CLIC4 SNAPIN CA14 DICER1 SMARCAD1 MYEF2 SYNCRIP IPO5 WIPF2 TSC1 TBC1D4 NIPSNAP3A EBP KARS1 NOPCHAP1 NHEJ1 PIK3C2B UNC119 FKBP7 ELOB GFM1 TUBA1A GYPC TCF12 SDHAF4 PPIB IPO9 BGN HAX1 NXF1 MANEA INPP5F KCTD15 SLC1A5 RNF213 RECQL USP15 MANF PLP2 CDC45 THEM6 VTI1B RPIA PSME4 PHPT1 PBX3 ARL5A PC CIZ1 POLDIP2 PPP1R10 CFDP1 ARFIP1 SPCS2 LIPA MRM3 PSMD11 NCKIPSD TPM4 ANXA5 PGGT1B ABCE1 SLC25A20 ARL2BP SPRYD4 ETHE1 TNFRSF10B TAP2 ELMOD2 NUDT2 RBM8A WDR44 NR2C2AP FKBP10 TFRC DIAPH2 CXXC1 HTT PMVK SLC25A22 UBL3 GTPBP1 CHD3 COL6A2 TARS2 MDC1 WASHC5 PPA1 RPAP2 RMND1 UBLCP1 TXN TRRAP DMAC2 GLDC ANP32E BUD23 STX6 ANKHD1 AARSD1 AHCYL1 RALB FN1 CLUH POU2F1 SMS ALAD CYGB NEO1 AAGAB OLA1 TRIT1 PTRH1 EIF1AX TAGLN3 MLLT3 SNX4 TRAPPC3 PPP1R35 MICALL1 SCRIB HMGA1 WDR5 GALK1 GLUL MAP3K4 FKBP15 SLC35F1 ARMCX3 ZNF592 SNCG MACROH2A1 COG6 COMMD9 NHSL1 PPP1R14A MPP1 TLE1 CUEDC1 MAPK10 PCM1 SUCLG1 AK5 HMGN2 CERS4 ZFAND3 MCAM HIRIP3 PBX2 RUFY3 PGRMC1 WDR35 ERG28 FKBP3 AASS PCOLCE FN3K PTTG1 NIP7 EEF2K MIMS1 HMGCL DIPK2A FBXO22 PDLIM4 GPSM1 CYP20A1 MARK1 CELSR1 BRD2 UBL5 AGO3 L1CAM ASAH1 ANKRD44 CWF19L1 KLC2 EYA3 TRMT2A TRIM65 REEP1 ID3 PRR36 PSMD5 RING1 VDAC3 USP22 SLK CNNM3 HAAO COPS6 SF3B3 EEF1D PPP1R9B EHD4 PPM1B ABLIM1 IMPA1 FIGN RBM22 FAM222A LRR1 AASDHPPT SALL2 NECTIN2 DENND2A M6PR GPI COG4 DHPS SLC9D1 CCDC50 ABTB3 PRKAR2B CCDC93 MMP14 FNBP1L NT5DC2 CARMIL1 CEP350 PRKCD FXR2 RRBP1 SKA3 RAD54L2 CXXC4 PTBP1 SLC27A3 UBQLN1 KCTD12 CLIP1 PAX1 COQ8B MACF1 EFNB1 TPP2 YBEY RFX7 TCAF1 GPC4 GOLGA1 FLYWCH2 GAMT IGFBP2 CCDC8 RAPH1 RBM28 ERGIC3 SNRNP40 RNF5 AVEN TP53I3 TRIM9 CMC2 DOCK6 AKR1B1 HPDL PTPN13 IFI16 PPP6R1 CXADR MECP2 GLO1 HSPB1 TRIM71 SHMT1 RRP12
